Source: Rummagene, which extracts columns of genes from supplementary tables. Genes are given as human symbols even where the study used another organism, and not in the table's order.

Genes (5): BMP2 GAPDH RUNX2 TNFRSF11B TNFSF11
Column: KADI_14_2494089.nxml-Table_1-ADSC_genes

Paper: PMC12077435
